Paper: PMC10180618 (part 2 of 2)
Source: Rummagene, which extracts columns of genes from supplementary tables. Genes are given as human symbols even where the study used another organism, and not in the table's order.

Column: 41598_2023_34847_MOESM1_ESM.xlsx-south_africa_TB-genes
Caption: against site-specific HC participants. The raw data on DEGs are shown in Supplementary File **S1**  Supplementary Information 1
Genes (555): AATF ABCB6 ABCB8 ABCB9 ABCC1 ABCF3 ABR ACAT1 ACBD4 ACIN1 ACSL5 ACSL6 ADAMTS2 ADCY6 ADGRA2 ADGRE2 ADGRL1 AGAP1 AHI1 AIFM3 AIMP1 AKT2 ALDH3A2 ALKBH6 ALPL AMPH ANGPT4 ANKHD1 ANKRD22 ANLN ANTKMT ANXA6 ANXA7 AOC1 AP1B1 AP2M1 APLP2 APOL4 ARCN1 ARHGAP9 ARHGEF28 ARL17B ARNT ASAH1 ASNS ASXL1 ATF7IP2 ATG16L1 ATOSA ATP11A ATP2A2 ATP2C1 ATP6V1H ATP7B BABAM1 BATF2 BCAS3 BCOR BRAF BRF1 C1QA C1QB C1QC C1R C1orf52 C2 C4B C4B_2 C6orf62 CACNA1E CACNA1F CALCOCO1 CALM2 CAMK2D CAMK2G CAND1 CASP5 CCDC174 CCDC57 CCDC88A CCDC90B CCNY CCR6 CD19 CD200 CD40 CD40LG CDC40 CDH1 CDH2 CDK11B CDK14 CDK19 CDK5RAP3 CDK7 CDKL5 CELF1 CENPE CEP68 CFAP36 CFB CHEK2 CHODL CIRBP CLASP1 CLCN2 CLCN6 CLIP4 CLK1 CLNS1A CLP1 CLU CMIP CMPK2 CNOT4 CNOT8 COG2 COLEC12 COLQ COPS7B COQ8A CPA6 CPT1C CR2 CRYM CSDE1 CSTF3 CUL4A CUX1 CWC22 CXCL10 CXCL16 CXCL8 CYLD DAAM2 DACT1 DBN1 DCAF4 DCTN2 DCTN4 DDIT3 DDX19B DDX31 DDX3X DEFA1 DIAPH1 DIDO1 DLG1 DNAJC2 DNAJC25-GNG10 DPH1 DPP8 DSP EDEM2 EDNRB EEIG1 EFHC1 EHMT2 EIF2B4 EIF3L EIF4A2 EMD EMG1 ENTPD6 EPHB2 EPSTI1 ERC1 ERGIC2 ERLIN1 ERVK3-1 ETFDH ETV7 EVA1C EXOC3L1 EXOSC10 EXOSC2 FAHD1 FAM120B FAM184A FANCI FAT2 FBH1 FBXL19 FBXO39 FBXW11 FCER1A FCGR1A FFAR3 FGD4 FHIT FPGS FRMD3 G2E3 G6PD GBP1 GBP5 GBP6 GCSAM GIT2 GLI1 GLS2 GNAO1 GOLGA2 GOLGA8Q GON4L GOSR2 GPATCH11 GPATCH4 GPR42 GRIN3A GTPBP3 H2AC13 H4C4 HAPLN3 HBD HBG1 HBZ HEATR5A HERC4 HGF HIGD1A HLA-A HLA-B HLA-DQB1 HLA-DRB3 HLA-F HNRNPA1L3 HNRNPU HNRNPUL1 HPGD HSDL2 HSPA1A HSPA8 IER3 IFI27 IFI44 IFI44L IFI6 IFIT3 IGF1R IKBKE IL13RA1 IL18BP IL27 IL4R IL5RA ILRUN INO80E INPP4A IPCEF1 IRAK1 IRAK4 ITGA7 ITIH4 ITPRID2 KCNG1 KIDINS220 KIF23 KIF2A KIR2DS2 KIR3DL1 KLC3 KLHDC3 KRABD2 KRABD3 KREMEN1 KRTAP16-1 LARP4 LARP7 LAS1L LDHB LDHD LENG1 LETMD1 LGALS12 LILRA3 LMLN LMNA LMO7 LRBA LRTOMT LSS LY6E LYPLA2 LYSMD4 MAGED2 MAP4 MAPK7 MAPK8IP1 MBD4 MCM3 MCM8 MED22 MEMO1 METTL4 MFSD2A MGAM MID2 MIDEAS MIEF2 MKS1 MMP1 MPI MPIG6B MPND MPPE1 MRPL19 MTMR10 MTSS1 MTUS1 MUS81 MYLIP MYO18A NAE1 NBPF20 NCAM1 NCR1 NECTIN2 NEDD1 NF2 NFIC NGDN NIPAL3 NLE1 NLRP3 NME1-NME2 NUBP2 NUDT5 NUMB NUTM2B OAS3 OPRL1 PANX2 PCBP2 PCBP3 PCDHGB6 PCYT2 PDCD10 PDCD1LG2 PDCD2 PDE4DIP PDXDC1 PEA15 PEX12 PGAM5 PGM1 PHAF1 PHC1 PHF12 PHF23 PHGDH PHLPP2 PICALM PIGK PIGP PIK3R1 PILRB PIP4K2A PIP4K2C PIWIL2 PLA2G6 PLCB1 PLGLB1 PLIN4 PLK4 PML POLI POLL POLR1B POLR1H POLR2E POU2F2 PPP1R12A PRMT5 PSME3IP1 PTCD1 PTCH1 PTPRO PUM2 QKI QNG1 R3HDM2 RAB28 RAB36 RAB38 RAB6D RAD17 RALGDS RAP1GDS1 RAPSN RBBP4 REEP2 RFC5 RGPD1 RGPD2 RGPD8 RHCE RNF17 RNF170 RNF220 RNGTT RORA RPS24 RPS6KC1 RSAD2 RSRC1 RTP4 RTTN RUNDC3A SACK1A SAP130 SCARB1 SCFD2 SCLY SCRIB SCRN1 SDC3 SEC14L4 SEC61A1 SELENON SEPTIN4 SEPTIN8 SERPINF2 SESN1 SETD3 SF1 SGK1 SIGLEC1 SIMC1 SIRT5 SIRT6 SLC14A1 SLC1A3 SLC22A1 SLC25A24 SLC35B1 SLC37A2 SLC38A5 SLC4A11 SLC4A4 SLC4A5 SLC9D1 SLCO5A1 SMARCB1 SMN1 SMURF1 SNU13 SNX24 SPECC1 SPIB SPIN2B SRRT SSH2 ST7L STAG1 STEEP1 STPG1 STRC STS SUFU SUGP2 SUSD1 SUSD4 SUV39H2 SYCP2L SYNGAP1 TBC1D3 TBC1D32 TBC1D3E TBC1D3F TBC1D7 TCEA1 TCEA2 TCEA3 TCF4 TCF7 TCN2 TCOF1 TCTN2 TDRD9 TEK TEPSIN TESK2 TFPT THADA THSD1 TIGIT TMC4 TMEM128 TMEM229B TMEM67 TMEM9B TNFSF13 TOP6BL TRIM2 TSEN15 TTK TTLL13 TTLL3 TTN TUBD1 TUBGCP4 TUFT1 TXNRD1 UBE2A UCP2 UNC45A UNC50 UQCC2 USP3 USP35 USP36 USP49 USP51 UTP15 UXT VAV1 VAV2 VEPH1 VIPAS39 VPS28 VPS45 VPS8 VWA8 WDR1 WDR20 WDR43 WDR47 WHR1 XAF1 YIPF2 YJEFN3 ZBED8L ZBTB48 ZCCHC10 ZCCHC14 ZCCHC2 ZDHHC20 ZDHHC8 ZEB2 ZNF106 ZNF155 ZNF2 ZNF410 ZNF419 ZNF438 ZNF510 ZNF559 ZNF619 ZNF628 ZNF691 ZNF786 ZNG1F ZSCAN2 ZSCAN5A

Column: 41598_2023_34847_MOESM1_ESM.xlsx-south_africa_TBDM-genes
Caption: against site-specific HC participants. The raw data on DEGs are shown in Supplementary File **S1**  Supplementary Information 1
Genes (786): ABCA9 ABCB8 ABCC10 ABCF1 ABI2 ACAT1 ACHE ACOD1 ACSL6 ACTR6 ADAMTS2 ADCY3 ADD2 ADGRB1 ADGRE2 ADK AFMID AGAP4 AGPAT2 AGTRAP AHCYL1 AHCYL2 AK5 AKAP5 AKIRIN1 AKT2 ALOX15 AMD1 ANKAR ANKRD12 ANKRD22 ANKRD24 ANKUB1 ANLN ANO10 ANXA3 ANXA6 AOC1 AP1S1 AP4B1 APOL4 AQP10 ARCN1 ARFRP1 ARG1 ARG2 ARHGAP8 ARHGDIA ARHGEF28 ARHGEF35 ARMCX5-GPRASP2 ARNT ARVCF ASAP1 ASMT ASNS ASPM ATP2A2 ATP2C1 ATP5PF ATP6V1H AXL BACE2 BAIAP2 BATF2 BBS1 BCL11A BFSP1 BLTP2 BMP2K BOD1 BRAF BRAP BSCL2 BTBD3 BTN3A2 BTNL3 BUB1 C16orf95 C1QA C1QB C1QC C1R C2orf81 C8orf58 CACFD1 CACNA1E CACNA1F CACNB1 CALM2 CAMK2G CAND1 CAPN3 CARF CASP1 CASP4 CAV1 CC2D2A CCDC120 CCDC90B CCDC92 CCNY CCR6 CCR9 CD177 CD200 CD22 CD59 CD8B CDC40 CDH1 CDK11A CDK17 CDK18 CDK5RAP1 CDK5RAP2 CDK5RAP3 CDKL5 CDKN2A CEACAM1 CEP70 CEP85L CETP CFAP126 CFAP36 CHD9 CHEK2 CIMAP1B CIROZ CKAP5 CLASP1 CLCN6 CLEC1B CLEC2D CLEC4D CLEC4F CLIC2 CLK1 CLN5 CLNS1A CLP1 CLTB CLU CMIP CNN1 COCH COG2 COLGALT2 COQ2 CRCP CRYM CRYZL1 CRYZL2P-SEC16B CSDE1 CTAG2 CTC1 CTNND1 CTSB CTTNBP2 CUL4A CUL4B CWC22 CXCL10 CXCL16 CYP2E1 CYP2F1 CYRIB DARS2 DCAF10 DCTN4 DDX11 DDX31 DDX47 DEFA1 DENND2C DGKK DHDH DHRS9 DHX36 DIAPH1 DIP2C DIPK1B DLG4 DNAAF11 DNAJA4 DNAJC11 DNAJC25-GNG10 DNASE1L3 DNM1L DNTTIP2 DOK7 DPH1 DPP8 DRAXIN DROSHA DSC1 DUSP3 DYNLT2B E2F6 EBNA1BP2 ECSIT EDEM2 EDNRB EGFL7 EHBP1 EHMT2 EIF3CL EIF4A2 EIF4A3 ELK4 ELP4 EMD ENTPD4 ENTPD6 EOLA2 EPB41L2 EPB41L4B EPB42 EPHB2 EPN2 EPS15 EPSTI1 ERAP1 ERBB2 ERFE ERGIC2 ERLIN2 ERVK3-1 ETV3 ETV7 EXOC3L1 EXOG EZH2 FADS2 FAM168A FAM3B FAT4 FBXL17 FBXL19 FBXO3 FBXO6 FCGR1A FCHSD2 FCRLA FFAR3 FGD4 FGFR1OP2 FHAD1 FHL1 FLI1 FLVCR2 FMNL3 FNDC3A FOLR2 FOSB FOSL1 FOXP1 FPGS FRMD3 FRMPD3 FSCN2 FSTL4 FZR1 G0S2 G2E3 GABRD GARIN1A GAS6 GAS7 GATA6 GBP1 GBP5 GBP6 GCKR GCSAM GNAO1 GNPNAT1 GOLGA8K GOLGA8N GOLGA8Q GP1BA GPATCH11 GPATCH4 GPN2 GPN3 GPR68 GPR84 GTF2H3 H2AC12 H2AC18 H2BC12 HAPLN3 HAUS4 HEATR1 HELQ HFE HGF HIPK1 HJURP HK1 HLA-DQA2 HNRNPUL1 HORMAD1 HPGD HRH4 HSDL2 HSPA8 IFI35 IFI6 IFT27 IFT54 IGF2BP3 IGFBP2 IGFBP6 IGSF10 IKZF2 IL18BP IL27 IL34 IL4R IL5RA INPP4A INTS11 INVS IQSEC1 IRAK4 ITCH ITGA2B ITGA7 ITPRID2 JADE3 JKAMP KAZN KCNA5 KCND3 KCTD14 KDM8 KIAA1328 KIDINS220 KIF13B KIF2A KIF5C KIR2DL1 KIR2DS2 KLC1 KLHDC3 KLK1 KLRC1 KNL1 KREMEN1 KRTAP16-1 LAP3 LAPTM4B LARP1B LAS1L LDAH LENG1 LETM2 LGR4 LHFPL2 LIAS LIPH LMNA LMO7 LMOD1 LOXHD1 LOXL3 LRCH3 LRIT3 LRRC8B LSR LSS LY6G6F MAML3 MAOB MAP3K6 MAP4K3 MARCO MBD1 MBD4 MCEMP1 MCM3 MCM4 MCRS1 MDM2 MECP2 MED22 MED23 METTL15 METTL22 METTL23 MFSD1 MFSD2A MFSD8 MGAM MIER3 MMP8 MPI MPND MRE11 MROH1 MROH8 MRPL19 MS4A4A MSR1 MTARC2 MTMR12 MTO1 MTRES1 MTSS1 MTX3 MUTYH MYBL1 MYL9 MYLIP MYO5A MYOM2 MZB1 NBPF11 NBPF20 NCOA4 NDUFS1 NEDD4L NELFCD NEO1 NEXN NFATC2 NFIX NFKBID NGDN NHSL2 NIF3L1 NIPAL3 NKX3-1 NLRP3 NME1-NME2 NOTCH2NLB NPTX1 NR3C2 NR4A2 NSL1 NTAN1 NUAK1 NUDT5 NUTM2B OLFM4 OLR1 OPRL1 OTX1 P2RY14 PAK6 PCBP2 PCDHGB5 PCMTD2 PCYOX1 PDCD1LG2 PDE2A PDE4B PDE4DIP PDIA6 PDP1 PDXDC1 PEA15 PEAK1 PES1 PEX12 PGM5 PHAF1 PHF12 PHF23 PHF24 PHGDH PHTF1 PIGK PIK3R1 PIK3R3 PILRB PIP4K2C PLA2G6 PLCB1 PLCL1 PLLP PLRG1 PLVAP PML PMP22 PNPLA6 POLI POLL POLR1B POLR2A POLR2E POP4 POP5 POU2F2 PPBP PPM1N PPP1R21 PRDM10 PRMT5 PRR16 PRSS16 PRTN3 PSMB3 PSMC6 PSTPIP2 PTBP2 PTBP3 PTCH1 PTGR1 PTGS1 PTP4A1 PTPRO PUM1 PUM2 PXK PYM1 QKI QNG1 R3HCC1 RAB13 RAB20 RAB36 RABEP2 RACK1 RAD17 RAP1GAP2 RAPGEF2 RASGRP1 RBM20 RBM23 RBP4 RCOR3 RDH13 REEP2 RETN RETREG2 REV3L RFTN1 RFX3 RIC3 RIPOR1 RITA1 RNF2 RNF214 RNF220 RNF34 RNGTT RO60 RPS24 RPS3 RRAGB RRAGD RRBP1 RRP12 RSRC1 RTEL1 RTP4 RUNX2 RUVBL2 S100A12 S100A8 SAMD14 SAXO5 SBK1 SCARB2 SCN3A SCO2 SDC1 SDC2 SDC3 SELENON SELENOP SELP SEMA4F SENP7 SEPTIN4 SERAC1 SERPING1 SETD5 SETDB2 SGK1 SGSM1 SHC1 SHISA4 SHOC2 SHPRH SHTN1 SIDT2 SIGLEC12 SIGLEC8 SIK3 SIPA1L1 SIRPG SLAIN1 SLC12A2 SLC16A11 SLC1A3 SLC23A3 SLC24A1 SLC25A24 SLC25A25 SLC25A38 SLC26A6 SLC26A8 SLC35B1 SLC35E2B SLC36A1 SLC38A5 SLC4A11 SLC4A2 SLC51A SLC5A10 SLC6A12 SLC6A19 SLC6A9 SLC7A7 SLC7A8 SLC9D1 SMARCD3 SMN1 SMS SMURF1 SNRPD3 SNU13 SNX27 SOCS1 SOCS3 SP140L SPATA13 SPATA6 SPATC1 SPICE1 SRC SRCAP SRGAP2 SSH2 ST3GAL1 STEEP1 STK26 STPG4 STRC STX10 SUGP2 SULT1A2 SUSD4 SUV39H2 SVIL SYCP2L SYK SYNRG SYP SYT17 TAF1C TARS1 TBC1D3 TBC1D3B TBC1D3D TBC1D3E TBC1D3L TBC1D7 TBXA2R TCEA2 TCF4 TCF7 TCN2 TDP1 TDRD9 TEDC2 TEK TET2 THADA THBS4 TIFA TIMM10 TIPARP TIPRL TIRAP TJP3 TLK2 TLR8 TMA16 TMEM128 TMEM150B TMEM176A TMEM229B TMEM25 TMEM38B TMEM40 TMEM92 TMEM9B TMT1B TNFAIP6 TNIK TNNC2 TOM1 TOP6BL TP73 TRAPPC4 TREML1 TRIM16 TRIM39 TRIM66 TRIM74 TRIP12 TSC1 TSFM TSPEAR TTK TTLL3 TTN TUBB3 TUBB8 TXNRD1 TYMS UBE2A UBE2D2 UBE2G2 UNC50 USP49 USP7 UXT VAMP5 VANGL1 VEZT VIPR2 VPS28 VPS41 VPS50 VSIG4 WARS1 WDR1 WDR43 WDR83OS XCR1 XTBD1 YAF2 YIF1B YIPF1 YPEL3 YY2 ZBTB10 ZBTB3 ZCCHC10 ZCCHC2 ZDBF2 ZDHHC19 ZDHHC8 ZEB2 ZFY ZKSCAN3 ZMYM6 ZMYND11 ZMYND8 ZNF106 ZNF107 ZNF12 ZNF133 ZNF155 ZNF2 ZNF211 ZNF266 ZNF382 ZNF385A ZNF410 ZNF419 ZNF446 ZNF480 ZNF510 ZNF546 ZNF585A ZNF600 ZNF610 ZNF628 ZNF75D ZNF763 ZNF804A ZNG1F ZP3 ZSCAN21 ZSCAN25 ZSCAN26 ZSCAN29 ZSCAN5A ZSWIM9 ZUP1

Column: 41598_2023_34847_MOESM1_ESM.xlsx-south_africa_DM-genes
Caption: against site-specific HC participants. The raw data on DEGs are shown in Supplementary File **S1**  Supplementary Information 1
Genes (586): AATF ABCA2 ABCB8 ABCC4 ABCF3 ABHD14B ABHD16A ABL1 ACAT1 ACP2 ACSL5 ADAM11 ADGRB1 ADGRE2 AGTRAP AHCYL1 AIG1 AIMP1 AK3 AKR1E2 ALAS2 ALDH6A1 ALDOC ALMS1 ALOX15B AMD1 ANGEL2 ANGPT4 ANK3 ANKUB1 ANLN AOC1 AP2M1 ARHGDIA ARL13B ARL17B ARL6IP1 ARVCF ASAP1 ASPM ATAT1 ATG13 ATG16L1 ATP2C1 ATP6V1H AURKB AXL BANP BAP1 BBS1 BCL11A BCL7B BET1 BLTP2 BORCS5 BORCS8 BRAP BRI3BP BSCL2 BTN3A2 C2 C2orf15 C4B C4B_2 CACNB3 CALM2 CASP8 CBFA2T2 CC2D2B CCDC116 CCDC88A CCDC91 CCL23 CCM2 CCNQ CCNY CCR3 CD109 CD200R1 CD59 CD79B CD84 CDC40 CDH1 CDK11B CDK14 CDK5RAP1 CDK5RAP3 CDS2 CENPE CEP152 CEP44 CFAP36 CFB CHEK2 CHODL CHST6 CIMIP2B CIRBP CIROZ CLASP1 CLASP2 CLCN2 CLCN6 CLEC4C CLIP1 CLN3 CMIP CNOT4 CNP CNTNAP3B COA4 COA8 COCH COL23A1 COL26A1 COL6A3 COLGALT2 COLQ COQ2 COQ8A COQ8B CRB3 CSTF3 CTRL CTTNBP2 CUX1 CWC22 CXCL10 CXCL16 CYLD CYP21A2 CYP2E1 CYRIB DALRD3 DAPP1 DARS2 DBN1 DBT DDX11 DDX19B DDX31 DDX3X DDX60L DEFA1 DHFR DHX36 DIAPH1 DIDO1 DIPK1B DLG4 DNAJC25-GNG10 DNASE1L3 DNM1 DOCK9 DOP1B DPEP3 DTNBP1 DYRK3 DZANK1 ECSIT EHBP1 EHMT2 EIF3CL EIF3L EIF4A2 ELK4 ENTPD1 ENTPD4 EPS8L1 ERAP1 ERC1 ERGIC2 ERLIN1 ERMARD ESR1 ETV3 EXOC3L1 EXOSC2 FADS2 FAM193B FAM3B FANCI FBXL19 FBXO16 FBXO3 FCHSD2 FOLR2 FOXP1 FUT8 GAB3 GALNT14 GAS2L1 GDI2 GFM1 GMPPB GNAO1 GNPNAT1 GOLGA2 GOLGA7 GOLGA8Q GON4L GPC4 GVQW3 HBD HIGD1A HIPK1 HJURP HLA-DQA2 HLTF HMG20B HMGCL HSDL2 HSPA1A HSPA8 HTRA3 IER3 IFT27 IFT54 IGF1R IGSF10 IGSF9B IKZF2 IL40 IL4R IL5RA INPP4A INTS11 IPCEF1 IQCE IRAK4 ISY1-RAB43 ITGB4 ITSN2 JKAMP KCTD7 KDM5C KHK KIAA0319 KIDINS220 KIF13B KIF23 KIF2A KIR2DS2 KIR3DL2 KLC3 KLHDC3 KRI1 KRT5 L1CAM L3MBTL1 LAIR1 LAMA2 LARP7 LAS1L LDB1 LDHD LENG1 LETM2 LGALS12 LGR4 LILRA2 LIPC LMLN LMO7 LMOD1 LOC102724023 LRP6 LRRC1 LRRC36 LSR LSS LUM MAGED2 MAP3K6 MAT2B MBD1 MCF2L2 MCM3 MDM2 MECP2 MED16 MED22 MEIS1 MELK MEMO1 METAP2 METTL15 METTL4 MFSD1 MGP MICAL3 MID2 MIDEAS MIER3 MKS1 MMP19 MMP28 MMP8 MPI MPIG6B MPND MPPED2 MRPL19 MRPL39 MRPL47 MTRES1 MTSS1 MTUS1 MUTYH MYL4 MYL5 MYL6 MYO18A MYO5A MYOM2 MYZAP NBEAL1 NBPF11 NBPF20 NCR1 NDUFS1 NEDD1 NELL2 NEO1 NETO1 NFIC NHERF2 NHS NIF3L1 NIPAL2 NLGN4Y NLRP3 NME1-NME2 NOL10 NOL4L NOTCH2NLA NOTCH4 NPIPB6 NR4A1 NR4A2 NUDT5 NUTM2B OLFM4 OLR1 PAGE2B PATJ PCDHGB2 PCGF6 PCYT2 PDE4B PDE8A PDP1 PDXDC1 PES1 PFKP PGAM5 PGM5 PHAF1 PHB2 PHF6 PHLPP2 PIAS1 PICALM PIK3R1 PIP4K2A PITPNC1 PITPNM3 PIWIL2 PKN1 PLA2G6 PLAU PLCD1 PLPP1 PLSCR4 PMP22 PNPLA1 PNPLA6 PNPLA7 POLL POP4 PORCN PPP1R12A PPP1R21 PPP2R3B PPP3CA PRDM10 PREPL PRMT1 PRMT5 PROKR2 PROS1 PRPF31 PRPS1 PRR5-ARHGAP8 PSMB3 PTBP2 PTCD1 PTCH1 PTK2 PTPDC1 PUM1 PUM2 PWWP3A PYGO2 QKI R3HCC1 R3HDM2 RAB4B RABEPK RACK1 RAD17 RAD51 RAD51B RAD51D RAP1GAP2 RAPGEF3 RAPSN RBBP4 RELA RETN RFTN1 RGL1 RGPD1 RHCE RHOC RIC1 RIC3 RITA1 RNF130 RNF17 RNF24 RO60 RPGRIP1L RPL23 RPP40 RRAGB RRP12 SAMD8 SBK1 SCAMP5 SCFD1 SCRIB SEC22C SELENON SELENOP SERPING1 SERPINH1 SETD5 SH3PXD2A SHC1 SHPRH SIDT2 SIGLEC7 SIK3 SIRT6 SLBP SLC24A1 SLC25A24 SLC2A14 SLC35A2 SLC35B1 SLC35E2B SLC36A1 SLC37A2 SLC38A5 SLC4A2 SLC6A19 SLC7A7 SMARCB1 SMIM29 SMIM43 SMN1 SMS SNF8 SNX27 SOX6 SPECC1 SPIN2B SPRED2 SPTAN1 SSH2 ST3GAL1 STAT6 STEEP1 STS SULT1A1 SUN1 SUPT5H SUV39H2 SWSAP1 SYCP2L SYK SYNGAP1 TBC1D13 TBC1D3B TBC1D3E TBK1 TBL3 TBXA2R TCEA2 TCF7 TCOF1 TDRD1 TEK TJP2 TKT TLR8 TM9SF4 TMA16 TMEM176A TMEM25 TMEM38B TMEM67 TMEM8B TNFSF13 TNIK TOP6BL TOR1AIP1 TP53BP1 TRAPPC4 TRMU TRPV4 TSEN15 TSFM TTN TUBB3 TULP4 UACA UBE2G2 UBXN8 UCK1 UNC50 UPF3B USF1 USP3 USP49 UTP15 UTP4 VIPAS39 VPS13B VPS8 VWA5A WASHC2C WDR1 WDR27 WDR43 WDR74 WHR1 WWOX XPR1 YIF1B YIPF1 YIPF2 YIPF6 YJU2B YPEL3 ZBTB17 ZBTB44 ZCCHC10 ZCCHC14 ZCCHC2 ZEB2 ZFP1 ZFP90 ZMYND8 ZNF12 ZNF143 ZNF185 ZNF2 ZNF211 ZNF266 ZNF410 ZNF43 ZNF480 ZNF510 ZNF540 ZNF577 ZNF586 ZNF600 ZNF628 ZNF668 ZNF691 ZNF763 ZNG1F ZSCAN5A

Column: 41598_2023_34847_MOESM1_ESM.xlsx-romania_TB-genes
Caption: against site-specific HC participants. The raw data on DEGs are shown in Supplementary File **S1**  Supplementary Information 1
Genes (550): ABCF1 ABHD12 ABL2 ABR ABTB3 ACIN1 ACSL6 ADGRE2 ADGRL1 AGAP1 AGAP4 AGTRAP AHCTF1 AIRIM AK5 AKT2 ALAS2 ALPL ANKRD16 ANKRD22 ANKRD9 ANO6 ANXA6 AOC1 AP3D1 APOBEC3B APOL1 APOL4 AQP10 ARG1 ARHGAP12 ARHGAP24 ARHGAP33 ARHGDIA ARMCX5-GPRASP2 ARNT ASAP1 ASAP3 ASIC3 ASNS ATOSA ATP2A2 ATP6V1H ATPAF1 ATXN7 BACE2 BAIAP2 BANP BATF2 BAZ2A BBS5 BBS9 BCL10 BCL11A BCL7B BCLAF1 BEND2 BFAR BFSP1 BLZF1 BMP2K BORCS5 BRAP BRF1 BRI3BP BTD C1GALT1 C1QA C1QB C1QC C1orf52 C4A C4B C4B_2 C8orf58 CACFD1 CAND2 CAPN3 CBFA2T2 CCDC120 CCDC174 CCDC34 CCDC57 CCDC92 CCM2 CD2 CD200 CD300A CD40 CDC40 CDH2 CDK11B CDK5RAP2 CDKL1 CEMIP2 CETP CHMP4A CIRBP CLCN2 CLEC4C CLIP2 CLK1 CLP1 CLPB CLSPN CMPK2 CNN1 CNP COG2 COL5A2 COLEC12 CORO1C CPEB4 CREBZF CRYZL1 CSDE1 CTLA4 CUTC CUX1 CWC22 CXCL10 CYB561A3 CYBC1 CYP26B1 CYP2D7 DARS2 DAXX DBNDD2 DCAF4 DCTN2 DDX19B DDX24 DDX3X DDX47 DEDD DFFB DGKK DIDO1 DNAJA4 DNAJC11 DNTTIP2 DONSON DPEP3 DPH5 DPP8 DRICH1 DSN1 DSP DYNLT3 EBF1 ECI2 ECSIT EDEM2 EDNRB EEFSEC EEIG1 EGF EGFL8 EIF4A2 EME2 EMID1 ENTPD6 EPB41L5 EPS15 EPSTI1 ERC1 ERVK3-1 ETV7 EXOC3L1 EYA3 FADS2 FAF1 FAM193A FANCM FBXL19 FBXO3 FCER1A FCGR1A FCHSD2 FDXR FEZ1 FFAR3 FHL2 FNDC3A FRMPD3 GAB3 GAS2L1 GAS7 GBP5 GBP6 GDI2 GFM1 GGT6 GLIPR2 GLIS3 GOLGA8O GP1BB GP6 GPAT2 GPATCH4 GPSM1 GRIN3A GTPBP3 GUCY1B1 H6PD HCFC1R1 HERC5 HES4 HIF1A HIPK1 HIPK2 HK1 HLA-C HLA-DQB1 HLA-DRB4 HMBS HNRNPU HOMEZ HPGD HSPA1L IFI27 IFI44 IFI44L IFI6 IFIT1 IFIT3 IGF1R IGFBP2 IGFBP3 IKZF2 IL10 IL13RA1 IL18BP IL27 IL4R IL5RA INO80E INTS2 IPCEF1 IQCE IRAK4 IRF6 IRF7 ITGAV JKAMP KIR2DL1 KIR3DL1 KIR3DL2 KRI1 LAIR1 LENG1 LGR4 LILRA2 LILRA4 LILRA6 LMNTD2 LOC102724023 LRCH3 LRIT3 LRMDA LRRC56 LRTOMT LTBP3 LTBP4 LTK MAGED2 MAOB MAP4 MAP7D2 MAPK8IP1 MASTL MCM8 METTL23 MFSD1 MISFA MOV10 MPL MRE11 MTCL2 MTRES1 MTSS1 MX1 MYCBP MYL9 MYO5A MYZAP NAA10 NAT1 NBPF11 NCAM1 NCR1 NDUFS1 NEBL NEDD4L NELL2 NF2 NINL NIPAL3 NISCH NLE1 NLGN4Y NLRP3 NME1-NME2 NMRK1 NOTCH2NLA NPIPA7 NT5C3B NUBP2 NUP210L NXF1 OAS3 OASL OLFM1 OPRL1 OSBPL9 P2RX7 P2RY6 PABPC1L PALM2AKAP2 PANX2 PARP1 PARP6 PCDHGB5 PCDHGB6 PDCD10 PDCD1LG2 PDE7A PDE8A PEA15 PEAK1 PES1 PHACTR3 PHEX PHF23 PHGDH PIAS1 PIGK PIK3R3 PKMYT1 PLIN4 PMP22 PNPLA6 POC1A POLI POLL POLR2J3 POLR3E PORCN POU2F2 PPAN-P2RY11 PPM1B PPP1R12A PPP1R21 PPP2R1B PPP3CA PRNP PRSS21 PRSS22 PTCH1 PTPN13 PTPN9 PTPRG R3HDM1 R3HDM2 RAB5C RALGDS RAMACL RAMP1 RAP1GAP2 RAPSN RASA4B RASGEF1B RDH13 RENBP REXO4 RFTN1 RGPD8 RHCE RHOC RIC1 RNF212 RNF214 RNF220 RNF34 RNFT2 RNGTT RORA RPL26 RPL26L1 RPS6KA5 RRBP1 RSAD2 SALL2 SAMD14 SAMD8 SCARF1 SDC1 SEC13 SEC22A SELENOI SELENON SENP6 SEPTIN4 SERPINB6 SGSM1 SH2D2A SHC1 SIGLEC1 SIGLEC12 SIMC1 SIPA1L1 SIRAL1 SIRT5 SLAIN1 SLC16A11 SLC22A1 SLC22A15 SLC22A16 SLC24A1 SLC26A8 SLC2A4 SLC2A6 SLC35A2 SLC38A6 SLC4A10 SLC4A4 SLC6A9 SLC8A2 SLC9A6 SMARCA4 SMARCD1 SMURF1 SNX12 SNX6 SP140L SPATS2L SPDYC SPIN2B SSH2 SSX2IP STAM STAT1 STK33 STK4 STXBP1 SUGP2 SUN1 SUPT3H SUPT5H SVIL SYK SYNGAP1 SYNGR1 TACC1 TAF5L TBC1D3 TBC1D3K TBC1D3L TCN2 TDRKH TFEC TGFB1I1 TGFBR1 TIAL1 TIPRL TLE2 TLK2 TLR8 TMED5 TMEM101 TMEM176A TMEM205 TMEM9B TNIK TOM1 TOP6BL TRAPPC5 TRIM16 TRIM39 TRIM5 TRIM64B TRIM66 TTC28 TTLL3 TUBGCP4 TXNIP TYK2 TYW1B UBE2G2 UCK1 UEVLD ULK3 URGCP USP40 USP49 USP51 UTP15 UTRN VEZT VIPAS39 VIPR2 VPS13B VPS41 WBP1L WDR1 WDR18 WDR46 WDR74 WDR81 WNT16 WWC1 WWC2 XPO7 YAF2 YIPF1 YPEL3 ZBTB17 ZBTB7B ZCCHC2 ZDBF2 ZDHHC14 ZDHHC20 ZFY ZG16B ZMYM1 ZNF107 ZNF19 ZNF200 ZNF266 ZNF274 ZNF30 ZNF343 ZNF385A ZNF410 ZNF433 ZNF451 ZNF559 ZNF566 ZNF568 ZNF569 ZNF585A ZNF592 ZNF662 ZNF71 ZNF746 ZNF786 ZNF793 ZRANB3 ZSCAN25 ZSCAN5A

Column: 41598_2023_34847_MOESM1_ESM.xlsx-romania_TBDM-genes
Caption: against site-specific HC participants. The raw data on DEGs are shown in Supplementary File **S1**  Supplementary Information 1
Genes (773): ABCA1 ABCB9 ABCC5 ABCF1 ABL2 ABTB3 ACAT1 ACSL5 ACSL6 ACY1 ADAM15 ADAMTS13 ADAMTS2 ADGRE2 ADGRG7 ADGRL1 AEBP1 AGAP1 AHCTF1 AK5 AKAP6 AKNA ALOX15B ALPL ANKRD16 ANKRD22 ANKRD24 ANO10 ANXA3 AP4B1 APOBEC3B ARCN1 ARHGAP12 ARHGAP21 ARHGAP33 ARHGAP6 ARHGDIA ARHGEF10 ARHGEF3 ARMCX5-GPRASP2 ARNT ASAH1 ASAP3 ASB12 ASNS ASXL1 ATAD3A ATF6B ATL2 ATOSA ATP2C1 ATXN2 ATXN2L ATXN7 BACH2 BAIAP3 BANP BARD1 BATF2 BBS1 BBS9 BCL10 BCL11B BCL2 BCL2A1 BCL2L13 BCL7B BEGAIN BEND2 BLTP3A BMP2K BNIPL BORCS8 BRAP BTBD8 BTN2A2 C1QA C1QB C1QC C2 C3orf18 C4A C8orf58 CA6 CACNA1E CACNA1F CALHM6 CAND1 CARD11 CARF CASP1 CASP4 CAV2 CBFA2T2 CBLL1 CCDC117 CCDC120 CCDC18 CCDC62 CCDC77 CCDC88A CCDC90B CCDC92 CCHCR1 CCNA1 CCR6 CD177 CD2 CD22 CD300A CD40 CD59 CDC16 CDH2 CDK10 CDK11B CDK5RAP1 CDK5RAP2 CDK5RAP3 CENPK CENPM CENPS-CORT CEP57L1 CEP78 CERS2 CETP CFAP126 CIART CIC CIMAP1B CLASP2 CLEC2A CLEC4D CLEC4F CLEC4G CLIP4 CLP1 CMIP CNIH2 CNP CNPY2 CNTROB COA6 COBLL1 COCH COL1A1 COL5A1 COL6A1 COLGALT2 COPS7B COQ8A CORO1C COX7C CREB3L4 CRIP2 CRIP3 CSDE1 CSMD1 CTPS1 CTTNBP2 CUTC CUX1 CYB561A3 CYBC1 CYLD CYP2D7 CYRIB DAAM2 DACT1 DALRD3 DAXX DCAF4 DDIT3 DDX31 DDX47 DEPTOR DFFB DGKE DGKG DGKK DHRS9 DHX36 DIAPH1 DIPK1A DIRAS1 DLG1 DNAAF11 DNM1 DNM1L DNM3 DNTTIP2 DONSON DPEP3 DPP8 DRC8 DSE DYRK1A DYSF EBF1 EEFSEC EEIG1 EFHD1 EGFL8 EHMT2 EIF1AD EIF2B4 EIF2B5 EIF3CL EIF3F EIF4A2 ENTPD4 EOLA1 EPB41L5 EPB42 EPM2A EPSTI1 ERAP1 ERGIC2 ERLIN2 ETNK1 ETV7 EXOSC2 EZH2 FAM120B FAM153A FBLN2 FBN3 FBXO21 FBXO8 FBXW2 FCER1A FCER1G FCGR1A FCRL3 FEZ1 FFAR3 FGD4 FGF9 FGFR1OP2 FHIT FLNB FOSB FPGS FZR1 GAB3 GADD45A GARIN1A GAS7 GBP5 GBP6 GCA GDAP2 GGA3 GGT6 GIT2 GLIPR2 GNL3 GOLGA2 GOLGA4 GOLGA6L6 GP1BB GPR84 GRAMD1B GRAMD1C GRB10 GSTO1 GSTZ1 GTF2A1 GVQW3 H2AC13 H2AC17 H2AC18 HAPLN3 HARS1 HBD HBQ1 HCFC1R1 HDAC9 HEATR1 HGF HIPK1 HIVEP1 HK1 HLA-C HOMEZ HP HSDL2 HUWE1 HYOU1 ICA1 IFI27 IFI44 IFI44L IFI6 IFIT1 IFIT3 IFITM1 IFITM3 IGFBP2 IGFBP6 IKBKE IL13RA1 IL27 IL34 IL4R IL6R ILRUN IMMT INO80E INPP4A INTS2 IPCEF1 IQCE IRAK4 IRF7 ITGA6 ITGA7 ITPRID2 ITSN2 JADE1 JKAMP KATNA1 KBTBD4 KCNH8 KCNMB3 KDM8 KDSR KHK KIAA0319 KICS2 KIF16B KIF3A KIF5C KIR3DL2 KLHL3 KREMEN1 KRT72 KRT73 L3MBTL1 LAIR1 LARP1B LARP7 LCOR LDB1 LENG1 LGR4 LILRA2 LOC102724023 LONP2 LRBA LRCH3 LRFN2 LRRC37A LRRC75A LRRFIP1 LTBP3 LTBP4 MADD MAGED2 MAOB MAP4 MAPK8IP1 MAPK9 MAST4 MBD4 MCEMP1 MDH1 MED23 METTL23 MFSD1 MFSD2B MGP MICAL1 MINDY2 MLLT3 MMS19 MOB1B MORN3 MOV10 MPHOSPH9 MPST MRE11 MROH8 MRPL28 MRPS18B MRPS22 MSR1 MTCL2 MTHFSD MTSS1 MUTYH MX1 MYC MYH10 MYL9 MYLIP MYO18A MYO1D MYO9A MYZAP NAA10 NAE1 NBEAL1 NBPF9 NCAM1 NCOR2 NDUFB6 NEDD1 NEK11 NELFCD NELL2 NFIX NFKBID NGLY1 NICOL1 NINL NKX3-1 NLE1 NME1-NME2 NMNAT3 NOL10 NOL8 NOMO2 NOP16 NPIPA9 NPIPB2 NR3C2 NR4A2 NRCAM NSD2 NT5C3B NTAN1 NUBP2 OLFM1 OR52K1 ORC4 OSBPL10 OSBPL2 OTUD4 OXR1 P2RY14 PABPC1 PABPC1L PABPC4 PADI2 PALM2AKAP2 PAM16 PANX2 PARP6 PCBP2 PCDHGA6 PCDHGA9 PCDHGB5 PCMT1 PCMTD2 PDCD1LG2 PDCD2 PDE4DIP PDE7A PDIA6 PES1 PGLYRP1 PHACTR4 PHC1 PHF12 PHF24 PHGDH PHLPP2 PHRF1 PIAS1 PIGN PIGP PIP4K2A PITPNC1 PJA1 PLA2G6 PLCB1 PLCB3 PLCL1 PLD4 PLEKHD1 PLEKHH2 PLIN4 PLK4 PLTP PLXDC1 PMS2 PNMA8B PNOC PNPLA1 PNPLA6 POFUT1 POFUT3 POGLUT3 POLA1 POLI POLL POLR1G POLR2J3 POMZP3 POP4 PORCN PPBP PPEF2 PPFIBP2 PPP1R21 PPP6R2 PRDX4 PRIM2 PRMT5 PRNP PRPSAP1 PRRG2 PSME3IP1 PSMG4 PTPRG PUM2 PXK PXMP4 PYGO2 QRICH2 QTRT2 R3HCC1 RAB34 RAB5C RAD17 RAD50 RADX RALGDS RAMACL RAP1GAP2 RAPSN RASGEF1A RBM33 RCCD1 RDH13 RENBP RER1 REV1 RGPD8 RGS7 RGS9 RHD RHOC RITA1 RNASE1 RNASE2 RNF214 RNF31 RNGTT ROCK2 ROR2 RORA RPL26L1 RPRD1A RPS6KA5 RRAGD RSAD2 RSPH9 RSRC1 RTEL1 RUBCN S100A12 S100A6 S100A8 S100A9 SAMD14 SBK1 SCAF4 SCAI SCARB2 SCML2 SCNN1D SCO2 SCRIB SDC1 SDK2 SEC13 SELENON SEMA3A SENP6 SENP7 SERINC2 SERPINB6 SERPINB8 SERPINF2 SFRP5 SGSM1 SH2D2A SH3PXD2A SHC1 SHF SHOC2 SHROOM2 SIGLEC7 SIPA1L1 SIRAL1 SIRT6 SKP1 SLAIN1 SLBP SLC10A3 SLC25A36 SLC2A4 SLC30A7 SLC35A2 SLC47A1 SLC4A10 SLC4A4 SLC51A SLC8A2 SLITRK5 SLPI SMAD7 SMARCA4 SMC6 SMN1 SNX12 SP140L SP4 SPAG8 SPATA33 SPATC1 SPDYC SPIN2B SPP1 SPTBN1 SRP72 SSH2 STAT1 STAT6 STRIP2 STXBP1 SUGP2 SUN2 SUSD4 SYCP2L SYDE2 SYK SYNE3 SYNGAP1 TAF1C TARS1 TBC1D13 TBC1D3 TBC1D32 TBC1D3D TBL3 TCEA1 TCN2 TCOF1 TCTN2 TDP1 TDP2 TENT4B TIMM8B TIPIN TIPRL TJP2 TK2 TKT TLK2 TLR8 TM6SF1 TMED5 TMEM169 TMEM175 TMEM176A TMEM205 TMEM231 TMEM25 TMEM38B TMEM64 TMEM9 TMEM9B TNFAIP6 TNNT1 TOM1 TP53RK TRIM16 TRIM39 TRIM64B TRIM74 TRMU TRPV4 TSC1 TSEN2 TSPO2 TSPYL5 TTC28 TTK TUBGCP4 TXN TXNIP TXNRD1 TYK2 TYMP U2SURP UACA UBE2A UQCC1 USP10 USP11 USP43 USP49 USP51 USP6NL UTP4 UTS2 VAMP5 VAT1 VEPH1 VIPAS39 VNN1 VPS13B VPS45 VPS53 VSIG10 WASF1 WBP1L WDHD1 WDR1 WDR18 WDR46 WDR81 WEE1 WNT3 XKR6 XKRX XPNPEP1 XPO7 XRCC4 YAF2 YPEL3 ZBTB48 ZC4H2 ZDHHC19 ZEB2 ZFP57 ZFP92 ZFYVE21 ZG16B ZKSCAN7 ZMAT3 ZMIZ2 ZMYM1 ZMYND11 ZNF106 ZNF143 ZNF155 ZNF185 ZNF200 ZNF274 ZNF304 ZNF362 ZNF418 ZNF438 ZNF451 ZNF540 ZNF555 ZNF559 ZNF578 ZNF592 ZNF628 ZNF662 ZNF691 ZNF71 ZNF718 ZNF804A ZP3 ZRANB3 ZSCAN2 ZUP1

Column: 41598_2023_34847_MOESM1_ESM.xlsx-romania_DM-genes
Caption: against site-specific HC participants. The raw data on DEGs are shown in Supplementary File **S1**  Supplementary Information 1
Genes (565): AATF ABCC10 ABCC5 ABCF1 ABR ACIN1 ACSL6 ACY1 ADAM15 ADGRB1 ADGRG7 ADGRL1 AGAP1 AHCYL2 AHSP AK5 AKR1C1 ALAS2 ALDH3A2 ALMS1 ALPL ANKRD16 ANKRD49 ANXA7 AP2M1 AP4B1 APOB APOBEC3B APOL1 ARHGAP21 ARHGDIA ARL6IP1 ARMCX5-GPRASP2 ASAP1 ATG16L1 ATG4A ATG9A ATOSA ATP11C ATP2A2 ATP2C1 ATP6V1H ATPAF1 BACC1 BAIAP2 BANP BCAM BCAS3 BCL10 BCL11B BCL2A1 BCL2L13 BCLAF1 BET1 BICRA BNIP1 BNIPL BOP1 BPHL BRAP BRCA1 BRI3BP BTBD8 BTN2A2 C8orf58 CA1 CACNA1E CACNA1F CAMK2D CAND1 CAPN5 CASP4 CASP5 CASP8 CBFA2T2 CBLL1 CCDC120 CCNA1 CCNY CD19 CD2 CD200R1 CD24 CD59 CDC16 CDC40 CDK10 CDK11B CDK17 CDK5RAP2 CDK5RAP3 CDK7 CETP CHD1L CHURC1-FNTB CLASP2 CLCN2 CLIP1 CLIP2 CLIP4 CLN3 CLP1 CLPB CLSPN CMBL CMPK2 CNN3 CNOT2 CNPY2 COL6A1 COLGALT2 COQ8A COX7C CR2 CSDE1 CTC1 CTLA4 CTRL CTSA CUL4B CUTC CUX1 CWC22 CYP2D7 CYRIB DALRD3 DAXX DCTN2 DDX19B DDX24 DDX47 DEK DENND5B DFFB DGKK DHX36 DIAPH1 DIAPH2 DIDO1 DLG4 DLGAP5 DMAC2 DNAAF11 DNAJC11 DNAJC6 DNTTIP2 DOCK9 DONSON DPEP3 DPP8 DRICH1 DROSHA EEFSEC EEIG1 EFHC1 EGFL8 EHMT2 EIF1AD EIF2B5 EIF3CL EIF3F EIF4A2 ELK4 ELMO3 ENTPD4 ENTPD6 ERC1 ERFE ERMARD ESD ETNK1 ETV3 EXOSC2 EZH2 FADS2 FAM162A FAM81A FANCD2 FANCM FBXW2 FEZ1 FGD4 FHL1 FHL2 FLACC1 FOXP1 FRMPD3 GALK2 GARIN1A GAS7 GCA GFM1 GGA3 GGT6 GIPR GLIPR2 GOLGA8O GOLGB1 GPATCH11 GPSM1 GRM2 GTPBP3 GYPB H2AC21 HACL1 HAPLN3 HBD HCFC1R1 HDAC9 HFE HGF HIF1A HIPK1 HIPK2 HMGCL HNRNPU HOMEZ HSPA4L HYOU1 IFI27 IFI44 IFI44L IFI6 IFIT1 IKZF2 IL10 IL13RA1 IL17RE IL18BP IL5RA IMMT INO80E INPP4A INTS11 IPCEF1 IQCE ISY1-RAB43 ITLN2 ITPRID2 JADE1 JKAMP KARS1 KCNC3 KDM8 KDSR KIF9 KIR2DL1 KIR3DL2 KLRC1 KRT72 KRT73 L3MBTL1 L3MBTL3 LAIR1 LARP1B LCOR LDB1 LENG1 LGALS12 LIG3 LILRA2 LMNA LOC102724023 LRCH3 LRRC56 LRRC75A LTBP3 LTBP4 MADD MAGED2 MAN1C1 MAP4 MAPK8IP1 MAPK9 MAT2B MBD4 MCM3 MCU MED23 MEF2C METTL23 MFSD2B MGAM MICAL3 MICB MICOS13 MID2 MIEF2 MMS19 MPHOSPH9 MPST MRE11 MRPL47 MST1 MTMR10 MUTYH MYC MYLIP MYO18A NAIP NBPF9 NCAM1 NCOR1 NCR1 NDUFV1 NEDD1 NEK11 NELFCD NELL2 NEO1 NF2 NIPAL3 NLE1 NMNAT3 NMRK1 NOL10 NOMO2 NOTCH2NLA NR4A1 NRCAM NSL1 NTN4 OLFM1 ORC4 PABPC1 PABPC1L PADI2 PALM2AKAP2 PANX2 PARP1 PARP6 PCDHGB5 PDCD10 PDE2A PDE7A PDE8A PEA15 PEX10 PEX12 PFDN4 PGM5 PHC1 PHF23 PHGDH PHLPP2 PIAS1 PIGK PIP4K2A PIP4K2B PITPNC1 PJA1 PLA2G6 PLCB1 PLD4 PLIN4 PLK4 PMS2 PNPLA6 POLI POLL POLR1G POLR3GL POP4 POU2F2 PPARGC1B PPP1R21 PRPF31 PRRC2A PRXL2A PTP4A1 PTPRG PUM2 PXMP4 PYGO2 PYM1 QNG1 QRICH2 R3HDM2 RAB3IL1 RAD17 RALGDS RAMACL RAP1GAP2 RAPGEF3 RBBP4 RBM14-RBM4 RBM33 RDH13 RELA REXO4 RGPD8 RGS6 RGS7 RHCE RHD RHOBTB3 RIC8A RITA1 RNF13 RNF220 RNF227 RNF31 RNF32 RNF34 RNGTT RPL23 RPL26 RPL26L1 RPL31 RPL34 RRAGD RRBP1 RSAD2 RSRC1 RTEL1 S100A8 SACK1F SACS SATB2 SAXO2 SBK1 SCAMP1 SCARF1 SCRIB SELENON SEPTIN11 SERAC1 SERPINH1 SETD4 SF1 SFMBT2 SH2D1A SHC1 SHOC2 SHPRH SIGLEC12 SLBP SLC22A1 SLC26A8 SLC2A4 SLC4A3 SLC4A4 SLC8B1 SLC9B2 SMARCA4 SMARCD1 SMC6 SNX6 SP140L SPAG6 SPATC1L SPDYC SPIN2B SPP1 SRGAP2 SRGAP2B SSH2 STAG1 STAM STAT1 STAT6 STEEP1 STRIP2 SUGP2 SUSD4 SYCP2L SYK SYNGAP1 TACC1 TAF1C TBC1D3D TBC1D3K TBC1D4 TBP TCAF2 TCEA1 TCEANC TDP2 TEKT3 TENT4B TESK2 THOC5 TIGIT TIPIN TIPRL TKT TLK2 TLR8 TM6SF1 TMA16 TMEM176A TMEM205 TMEM38B TMTC1 TNFSF12-TNFSF13 TNIK TOM1L2 TP53RK TRIM10 TRIM16 TRIM39 TRIM48 TSPO2 TUBGCP4 TUFT1 TVP23C-CDRT4 TXN TXNIP TYK2 TYW1B U2SURP USP10 USP39 USP43 UTP15 UTP25 UTP4 UTRN VANGL1 VEGFA VIPAS39 VPS41 VPS45 VSIG2 WDR1 WDR74 WDR81 WNT3 WWC2 XG XPO7 XRCC4 YAF2 YIF1B YIPF1 YPEL3 ZBTB48 ZBTB7B ZC4H2 ZDHHC16 ZFX ZG16B ZMYM1 ZMYND11 ZNF107 ZNF160 ZNF185 ZNF200 ZNF266 ZNF362 ZNF559 ZNF567 ZNF585A ZNF586 ZNF628 ZNF667 ZNF691 ZNF71 ZNF718 ZNF772 ZNF786 ZNF804A ZSCAN23 ZSCAN26 ZSCAN5A
